Paper: PMC8769865
Source: Rummagene, which extracts columns of genes from supplementary tables. Genes are given as human symbols even where the study used another organism, and not in the table's order.

Column: JIR2022-1119611.nxml--Unnamed_0
Caption: significantly less likely to have CVD (OR 0.08; 95% CI, 0.01-0.69; p = 0.022) (**Table 6**)  The relationship between KIR genes and non-AIDS associated comorbid conditionsInhibitory KIRsKIR2DL1KIR2DL2KIR2DL3KIR2DL5KIR3DL1Activating KIRsKIR2DS1KIR2DS2KIR2DS3KIR2DS4KIR2DS5KIR3DS1PseudogenesKIR2DP1
Genes (11): KIR2DL1 KIR2DL2 KIR2DL3 KIR2DS1 KIR2DS2 KIR2DS3 KIR2DS4 KIR2DS5 KIR3DL1 KIR3DS1 TEAD1

Column: JIR2022-1119611.nxml--KIR_genes
Genes (10): KIR2DL1 KIR2DL2 KIR2DL3 KIR2DS1 KIR2DS2 KIR2DS3 KIR2DS4 KIR2DS5 KIR3DL1 KIR3DS1
